Source: Rummagene, which extracts columns of genes from supplementary tables. Genes are given as human symbols even where the study used another organism, and not in the table's order.

Genes (5): CFD, DTX2, FOXC1, NOTCH4, NRG1
Column: 41598_2017_Article_13586.nxml--Gene_symbol
Caption: associated pathways regulated variously over the course of this study are shown in Tables 5–**8**  List of genes belonging to Notch signalling pathway that were significantly over expressed between week 1 and 2 (positive value indicates up-regulation at week 3)CFDDTX2FOXC1NOTCH4NRG1

Paper: PMC5648814
